Gene lists read by software from the paper's tables and supplementary files (Rummagene). Names were converted to human gene symbols, whatever the organism studied; row order is not kept.

Genes (10): FMR1 GABBR1 GABRA5 GABRB3 GABRG3 GAD1 MET SHANK2 SLC6A1 UBE3A
Column: fpsyt-16-1587432.nxml-Table_1-Gene

Paper: PMC12589001
